Paper: PMC5441080
Gene lists read by software from the paper's tables and supplementary files (Rummagene). Names were converted to human gene symbols, whatever the organism studied; row order is not kept.

Column: 12974_2017_Article_879.nxml--Symbol
Caption: and 3 genes downregulated, in one or both PRNP genotypes after LPS challenge (Fig. **2**)  Upregulated and downregulated genes in the hippocampus after LPS challengeSymbolIFI6CXCL10CXCL9TGM2ATP5IGFAPHOPXMT2MT1ASLC14A1AQP4MYO10COL9A2
Genes (23): ANK3 ASIP ATP5F1E ATP5ME ATP5MF BGN CNMD COCH COL17A1 COL24A1 CP CXCL12 CXCL14 FTSJ1 HP ISG15 NDUFA1 OGN PCOLCE PRNP SPOCK2 TNC UBB

Column: 12974_2017_Article_879.nxml--Log2_ratio_LPS_vs_saline
Genes (12): AQP4 ATP5ME COL9A2 CXCL10 CXCL9 GFAP HOPX IFI6 MT1A MYO10 SLC14A1 TGM2
